Paper: PMC8771561 (part 3 of 7)
Source: Rummagene, which extracts columns of genes from supplementary tables. Genes are given as human symbols even where the study used another organism, and not in the table's order.

Column: thnov12p1074s3.xlsx-Supplementary_Table_2_4-Supplementary_Table_2_4_All_marker_genes_of_cell_types_shown_in_Fig_3A
Caption: Supplementary table 2  Click here for additional data file
Genes (1486): MGP FGFR1 MAP3K13 MSRB3 EDIL3 GPX7 RCAN2 MRPL51 CALR SLC16A7 LRRC10B CTSB RAI14 LIMS2 UQCRB HSP90B1 NTF3 TDO2 MAP3K7CL PFN1 LMAN1 POLR1F RHOG CLSTN3 MYOCD CENPU SCIN GPX8 OAF PARVA NME4 OR2I1 CD9 NDUFB8 CD99 SREK1IP1 SERF2 SSRP1 HSPA2 SNCG CTSC MRTO4 MT2A C1S CIRBP PARP2 TRIB2 PTER MICU3 KCTD1 SLC25A11 CNOT12 RPL5 FILIP1 ATP5MK DMPK GUCY1A2 MCM7 COLGALT1 CYBRD1 CSNK2A2 MASTL FN3KRP TMEM63B COX17 DCK GDI2 GTF3A GRINA KIFAP3 TOP2A TRAPPC12 C2 AMIGO2 TRNAU1AP CYCS TMEM131L ALYREF GNAI1 JUN MRPS31 LAMA3 MMP14 RRAD CRIM1 SART3 SYNM POMP HNRNPC NDUFA6 INPP5F SLC75A1 HDLBP HDAC11 SSR3 COA6 TNS1 FAM181B FAR1 TOB1 CDK2 ACTN1 TCEAL9 ASXL1 ITGA4 RBP1 TSPAN15 EFEMP2 APCDD1 LRRFIP2 STARD4 ENO1 CXCL12 HELLS DCN OTULIN TOPBP1 EFHD2 STAG2 ZFP1 SEPTIN11 CAMK2N1 RFC4 NUDT4 ACVRL1 FAM117A ACKR3 CDKN1A ECH1 GLO1 PDCD6IP SMC3 NEXN REM1 ZNF480 MEAK7 CSDE1 MYL6 COTL1 SYNPO CFH NRIP2 FMO3 VMA21 ENY2 MTHFD1 COA3 AMPH MAPK1IP1L AP1S1 NMT1 FAM107B TRIL MFAP4 TCIM HSPA5 MRPS25 DCAF13 TPGS2 UTRN TRIM5 DCBLD2 LMNA EFTUD2 PFDN1 MYO9B BIRC2 STAT2 SFXN1 GRN RHBDL2 ADIPOR1 FKBP4 VASN SEMA5A BORCS7 GYS1 OAS3 MSRA S1PR2 CBX7 ADD3 ATP1A2 POLE3 UBB PARP14 SEC11A POGLUT3 DDAH1 TNC NAA30 SRL HCCS DNAAF11 ZNF550 NMU MSC AEBP1 CENPX CPSF3 RPL8 LCAT SPON2 NFKBIA SEMA6D PUF60 VARS1 PRTFDC1 COL5A1 SNX7 UACA ADAMTS2 TRPC6 MTIF2 PNRC2 OSMR SLC8A1 XPO1 ENC1 MCM8 KYNU ENTPD1 SLC3A2 RPS6 NPLOC4 PLS3 RARS1 IKBIP MXRA5 CHD8 ZFHX3 CLEC11A KCNK17 PTK2 DPYSL3 MIPEP IGFBP2 SERPINE2 SNX4 SLC2A10 SOCS4 APEX2 MAGT1 OBSL1 SUV39H1 HIF1A BMERB1 PRKACA BMP1 SPAG16 PTPN2 SMARCC1 SDC2 CD276 SACM1L FYN IGFBP5 CALM2 NCKIPSD DHRS7 NTRK2 ADAM12 UXS1 DHFR DRAP1 RPL27A SYNE1 DAB2IP CAVIN1 ZFP36 SYDE1 PHF19 MCAM FTO ZFP36L1 GPATCH4 PINX1 ID2 SLC25A4 ZNRD2 BCAR1 XPO4 NECAB1 SSTR2 CERCAM SLC39A13 LAMA4 ECT2 SRC IL32 GAREM2 GPR161 EBF1 JPT2 C18orf54 FAM234A ADRA2A SMOC2 COBLL1 DNAAF5 SYTL2 EMC8 FAM76A DYNC1I1 CEP19 KPNA2 WDR76 PBXIP1 FEN1 RPL6 LAP3 WWP2 LTBP1 SMURF1 FDFT1 CDC42BPB CARS2 CDK6 HSDL2 PCOLCE TMEM187 SH3BGRL3 ZNF704 RRP15 IGFBP7 PHAX LUM KCNB1 MRPL3 CDC42BPA CENPH UBAC1 TAF12 SCN3A NRSN2 DSN1 TBC1D16 CNOT9 CAPZA1 HPF1 ADAMTS14 SPEG SLFN11 DPP8 SNU13 FJX1 TMEM273 HSD17B4 TMEM69 CNNM2 NCK2 LGALSL ARPC1A TNS3 GDI1 COXFA4 DUSP14 TMSB15A SLC15A4 RPS3 CEP44 SLIT2 STMN1 INKA2 RCSD1 TLN1 ZBTB11 CSPG4 CCT5 PFKFB3 PPP1R12B CLTA NDUFA2 MED23 CCDC34 PTPA NIBAN1 TCHP RPL38 CBX5 PPIF CAMK4 PPIB EIF4E GMCL1 NET1 CYB5R3 CPSF6 SLC4A7 NR2F6 CTSS NR4A1 PIH1D1 SGCA UBFD1 IFT57 SMARCA1 EIF4EBP1 LBH DAAM1 CDS2 RBM3 MINDY2 PLIN3 JARID2 CEP128 CCT6A PTTG1 SLC44A2 DACT3 DCP1B PTP4A1 HINT1 DERA PLN ACAD9 DUSP6 GBP2 SMC2 CTSK APEH SLC7A5 JUNB FOXC2 MECR CENPK UCK2 NDUFB5 EXT1 C1R TMEM51 ATAD2 EEF1A1 TOMM40 TP53INP2 GNAI3 MMP16 NDUFA10 TBC1D2B NEK1 GINS1 SOD3 FADS1 CCT3 JRK SLC39A7 ALDH7A1 BRMS1L PRIM2 GNA12 YIPF1 GOLGA3 CCND1 MYOM1 CDC45 CD63 RHOQ FHL1 STC2 KNOP1 SURF4 CCN2 FILIP1L TLE1 MZT2B FBN1 HACD1 MCM3 RBBP8 H2AJ RCN1 WDHD1 BRD2 GADD45A ZDHHC14 LRP6 GNAS ZBTB7C NAE1 KCNMB1 PHLDA2 PPM1G RPL37 SF3A3 ANGPTL2 PTP4A2 PABPC4 DHRS12 PYGM AHR ZNRF1 PLPP1 LSM5 UFD1 RPA2 LAMC1 CEP85L HNMT COL6A1 TSN CARNMT1 YWHAZ CHRAC1 RECQL COLEC11 BGN GPM6B ZWINT DERL1 HSD17B11 TUBB RNF170 SIRT5 TCP1 LAPTM4A IFIT3 FGF7 CASP7 RPS14 FBXO5 PI15 BICC1 GPBP1L1 SOCS6 RALGAPB PPP1R12A RABGAP1 MTCH1 KLHL5 P4HA1 PSMD12 TNFRSF10B BCAP31 STK39 MYO1B C11orf71 LTBR DUT ADAM17 PCDH18 GPRIN3 CCDC15 WDR12 AIFM1 KLHL42 GALNT18 CORO6 MT1A DYNLL2 MEF2D HAUS1 MAP7D3 COL3A1 TSPO COL23A1 PIEZO2 TPM2 PRR16 ITIH5 WASHC3 CCDC137 ARSJ CCDC157 LITAF KTN1 FIS1 PSMB3 PRKDC RGS5 MRPL37 CRACDL RALBP1 MDM4 EMD ECM1 HSPB1 NSRP1 TIMP3 GSTP1 EIF4A2 TFDP1 KDM1A E2F3 PPP2R5A ITGA8 IFI16 FAM111B PPP1R14B ERF ADISSP PTGFRN DCLK3 LDHA NNT VAMP3 ABCA6 COPB2 RAB30 RGS7BP MMP2 AKAP1 INF2 GPI TNFAIP6 TFPI ITPK1 LONP2 MCM2 KNTC1 TMEM256 L1CAM LMOD1 TBCC OLFML2A COX6C CCDC90B SEC61A1 RAP2A STIM2 PPEF1 LAMTOR4 EMILIN1 TPD52L1 ANXA2 ELP5 SYAP1 ZNF740 IARS1 B4GALT2 COL4A1 UQCRC1 IRAG1 PTPN9 LPP RBPMS TMEM38B STK17B OLFML1 TPCN2 KCNJ8 WDR41 SCAMP4 BAX ZNF121 PLXND1 CKAP4 CMSS1 GANC UBA3 PSMC2 SOCS2 RBM24 RPL14 ARHGAP11B ABHD14B COL14A1 WEE1 TOP3A CALU EML4 CRK MEF2C TDP1 ZNF24 EPB41L1 PPA1 SHCBP1 SIKE1 MRPS14 COL6A3 ACO1 IER2 ENTPD3 PGM5 PIP5K1B RPSA2 NFASC ITGA1 NFIB KCNK6 USP37 RHOB YY1 PCLAF ASPM LPL SMIM15 CTSZ PLEKHA2 CYSLTR2 PGGT1B CDC7 MCM4 MARCKS CFL1 UBQLN2 PCYOX1L SPARCL1 CX3CL1 GRIN2A CENPB ZNF70 LMOD3 SORT1 CEBPZOS ANPEP NUP58 IL2RB ADAMTS4 RRBP1 PRSS12 S1PR3 MED14 FSTL1 CPT1A TBC1D1 FKBP9 SFPQ ZBTB1 ACTR2 RPS19 SPATS2L SULF1 REEP1 NTN4 NUP214 VASP SRM SORL1 RAPGEF5 CSNK2B PHETA2 FDX1 KLF2 ACP5 CNN1 ZNF570 APLNR BCAM RASSF1 SYNE2 RASD2 SELENOW NRGN ANGPT2 DDOST MFGE8 CASP2 CHCHD2 SLIT3 SERPINF1 ACTG1 SUSD5 MYL9 POU2AF3 AOC3 CSTF2T EGR1 PCNA TSC22D1 MRM2 NRARP ACTG2 CD248 CRISPLD2 C8orf33 PDIA3 ARHGAP5 RGL1 NDC80 ECE1 PEA15 LGR4 TAGLN2 MBOAT2 PPAT GGT5 COPG1 ZBTB45 HSPA1B PDE1B ODC1 CTPS1 C1orf54 PGD RPLP0 DTL PRSS23 HDDC2 CNN3 ARHGAP23 PDK4 HLTF PCNX1 RFLNB ACTA2 ERCC8 LSM4 HSPB7 PPRC1 DDX20 SNRPB AIG1 FEZ2 PAPSS2 TPM3 HNRNPAB RERGL UEVLD GTF3C6 PTMA WNT5A TARDBP GEMIN6 GLB1 BTG2 SF3B6 SERPINB9 PDIA6 EGR3 C19orf53 DLGAP5 FBXO30 TAGLN PINLYP ATP6V1G1 PLP2 SRP72 WIPI1 MCM5 LGALS1 STEAP4 ACOT2 KDELR2 ATF3 PRRX1 PPM1L E2F1 KANK2 MARCHF7 FAM171A1 RASL11A MELK ADAM9 MYLK COL6A2 COL5A2 PRKD1 RPL35A INHBA OSTF1 ASF1B CSRP1 RMI2 ANKRD28 KIF20B CWF19L2 LYSMD2 EGFLAM POT1 KCNA5 PSMC3 TIMP1 PPP2CA ERAL1 TRUB2 KIAA1671 PCTP STT3A CAV2 SHLD2 ACAN VCAN DHCR24 PMEPA1 PCCB UGGT1 PMM1 PPP1R15A MARCKSL1 GGH CCDC102B TSLIG3A BTD NFU1 LAMB1 C3orf80 KIAA0586 ELMOD2 DIAPH3 ADAMTS1 ITGA5 SKA2 CPED1 SELENOM ARHGAP18 NASP AGO1 PPARGC1B CLSPN FAR2 PAF1 ORMDL3 FN1 CAP2 NAXE NDRG2 TSEN54 NREP HEYL ALDH9A1 HACD3 VCF2 PDLIM1 YWHAQ ENOPH1 RNF216 DPM3 TPX2 ABCE1 LIMS1 CYP1B1 HTRA1 RANBP1 SORBS2 ADAMTS12 HSPA1A MYH11 COL1A2 DPM2 OSBPL11 DSCC1 ESYT1 ZMYM4 SERPINH1 COMMD2 PLPPR4 C11orf96 MDK SPDL1 NBN TAB1 RGS6 TPM4 LMNB1 GINS2 FAU EMP1 CDK14 COL1A1 DCTPP1 MGST3 GTF2IRD1 NIN CDH13 PDIA4 CAPN1 CHMP2A ANAPC11 EMX2 IFI6 SYNPO2 IFI27 GOLGA1 NADK JPH2 CHPF MCM6 MCL1 GALNT16 FHL5 CALD1 PRDX4 FICD FOS RUVBL2 ZFYVE21 LOX IGFBP4 RPLP1 ASPN UBE2A KRT18 PLCB4 KLF4 SLC1A5 MT1X FADS2 SLC25A6 ZDHHC13 MMUT ANKRD42 PNRC1 JUND GSS RAP2C FHOD1 PSMC5 PRDM16 TMEM14A TNIP1 METAP1 UNC5B SORBS1 ITPR2 LDLRAD3 NACA PRR11 GDF11 DPP3 EID1 GLUL CLMN SEC22B PLXNB2 CPM BST2 POSTN SEC31A MORF4L2 SMC4 KIF3B PALLD PHC2 RCN3 RBM12 SNTA1 OSBPL9 C1QTNF6 SNAI2 TGFBI EPRS1 PAMR1 TNFRSF19 RBM26 COPZ1 SMARCA4 ARL4A VIPAS39 THY1 KAZN TXNIP GADD45B OLFML2B CPXM1 CHMP4C SLC22A3 MYO10 CEP78 NHERF2 DLG4 LOXL2 ZCRB1 CDC123 ANXA6 TGFB2 ADCY5 ATP2B4 PRKAR1B ADGRF5 MKI67 DNMT1 PRPF40A PDLIM5 CTXN1 FRZB NACA2 VCL SSNA1 NDUFB10 TTLL7 CHAF1A MT1M TUBB2A FZD7 AFAP1L2 CENPF ARHGAP17 MAP3K20 PDCL3 FARSB PSMB9 TLCD3A THYN1 NPNT AHNAK BMP8B PLOD3 CMPK1 PLAAT4 MGME1 TMEM106C USP28 CUL3 NTRK3 CCDC106 R3HCC1L S100A10 STK10 ANK2 CNIH4 IFNAR1 COPA OR51E1 COL18A1 KPNB1 TMEM97 ACAT1 BHLHE22 LEPR GNS SMC1A C6orf120 LURAP1L HCFC1R1 PEAK1 ALDH2 PRMT1 SH2B3 ABCC9 GPN1 CBX6 TK1 CEP55 DPYSL2 PARP1 RAN RPP25 TNFRSF21 TIMM21 TMSB10 HNRNPF PDE3A TMEM223 VCP PAICS NUP107 SLC71A2 DDX21 DOCK11 VDAC3 CLPP CHEK1 LRRC4B GMPS S100A4 IRF8 SRP54 AP2S1 HNRNPA2B1 SEC61G PSMA3 RYR2 NCAPG2 SF3A1 TPM1 DBI MDFIC NDUFA1 CYB5B VPS25 H2AZ1 VCAM1 FRK PIGT C5orf15 ARPC3 ANKLE2 MMS22L NUP85 ENPEP SLC20A1 SAMD4B HELZ PPT1 ZEB2 PPIE DNAJA1 MGAT3 FLNA FBXO32 PDGFC PSEN2 PUM3 RMI1 RPS21 WDR1 RNF146 COL4A2 SLF1 ROCK1 RPL34 CYFIP2 NDUFAF8 NIBAN2 OLFML3 NID1 PTN UFL1 MYC AZIN1 GINM1 NALF1 LGALS3BP OAZ2 S100A11 AP3M2 C14orf132 MCMBP CCDC86 CYGB SIPA1L2 RARG TMEM45A P3H2 PTCD2 HSPB8 G3BP1 RNF24 PLXDC1 PHLDA1 PGK1 NSD2 TDRD7 COL4A5 CYP26B1 GMNN DSTN PGAM5 GAPDH PPIA PLAC9 BCAT1 PDLIM7 TRAPPC1 GPX3 BRCA2 CHN1 LMTK2 STOM EFHD1 GART THBD PCSK5 HNRNPA1 PXK THBS1 AHCY PSD3 ACTN4 ISG15 RPL7L1 WDR77 EXOSC1 AHCTF1 LTN1 YIPF6 NQO2 CST3 EYA3 DHX40 NUP88 FMOD KCNAB1 PGF SET H3-3B PKM ARPC5 POGK CDV3 CAMK2G NCOA7 CKS2 AQR COX7A2 RAD51 ZNF347 LGMN APOLD1 NIFK AASDH DTNA ARHGAP26 RAMP3 MTR SHMT2 NDUFAF1 TMEM181 BRCA1 TIPE3 TES F3 CKAP2L ADCY6 HIPK2 RC3H2 RRM1 CD2AP PICALM YBX1 TCF19 SPRY4 PGAM1 TSHZ1 RPL4 ATIC RPF1 TM9SF2 CCDC3 DYNC2I2 ANKRA2 ADH5 UBR2 LAMA5 CEP57 ACTB PHYHD1 PROCR SYNCRIP GPC4 RPS20 RPL37A IL17RA NTPCR CD151 WDR4 LYPLAL1 RFX7 XRCC2 SELENOS BCL2L1 CASQ2 PIK3R1 POLR2L MPV17 SNX5 MARK1 GPD2 SAP30 CD93 NUCKS1 ANAPC16 RACK1 FRY IRS2 AAMP RPL22L1 PCK2 MTFR1 METTL22 TSPAN11 CCNDBP1 AVPR1A XRCC5 TYMS ZMIZ1 GPRC5C PCDH1 CD163L1 ARHGEF9 INPP4B PAG1 SOCS3 LIMK2 CD24 FAM114A1 SH3BGRL RAC1 ALPL EPS15 FBLN2 NR2F2 PHF14 PDGFRB SLFN13 SNRPA1 CD36 SNRNP70 RPS6KA5 ATP2A2 SLC12A2 YARS1 POU2F1 ANXA5 PXDN LAMB3 MEST ADAMTS9 PPT2 LAMC3 SERPING1 ADPRS HTATSF1 CHST3 CHST2 TNKS2 VEGFA HMGB3 EMP3 CDK1 KLHL23 MANF SHISA5 EGFL6 FASTKD2 MAPRE2 EMILIN2 CPNE2 ANKRD13C FMC1 MSX1 QNG1 FOSB PPIH PLOD2 APLP2 BFAR RBP5 USP14 PRPS2 KLHL18 ENAH PLOD1 KRR1 LDB3 SNRPD3 IFNGR1 RCN2 UBE2K TOB2 HSD11B2 SERPINE1 LAPTM4B CCNL1 PCGF5 EWSR1 BMAL2 BASP1 REXO2 CSRNP1 SRSF2 ITGA3 GLRX3 F2R NME1 NPM3 NKD1 EFNB2 APEX1 SIAE FAM32A SNX1 CPLANE1 PACS1 ADAM10 SPARC CHCHD4 WFDC1 MYO1E KDELR3 NT5C CBX3 PTPRE RFC1 LYPLA1 PDGFA RBPMS2 TXNDC15 SLFN5 COL5A3 SSR4 ECHDC1 PPDPF SLC38A11 CAV1 SLC25A5 CSRP2 MOB2 SKP2 CCT2 TBC1D32 SVEP1 PARVB TMEM176A TIMELESS

Column: thnov12p1074s3.xlsx-Supplementary_Table_2_6-Supplementary_Table_2_6_All_marker_genes_of_cell_types_shown_in_Fig_5B
Caption: Supplementary table 2  Click here for additional data file
Genes (1724): CMTM7 HNRNPA3 SH3BGRL2 HSP90B1 SLC38A1 CTNNAL1 LYVE1 RNASEH2B WDR76 PTK2B BDKRB2 SLC7A8 SEL1L3 LGALS1 ESAM CD151 CXCR4 RYR2 RASSF2 CPAP RPL31 PGF MMRN2 YBX1 TMSB10 CXCL2 HLA-DPB1 PCLO HMGB1 SYNE2 PCMTD1 RELN MYO1B TIE1 PROX1 FOXC2 IER2 JAG1 KBTBD11 CDCA8 RPL22L1 DLGAP5 UBE2J1 SLC25A40 MAP4K2 ADD3 FAM13C BCL2L11 RASGRP3 DDX42 RDX ADAM15 PDLIM1 NCK2 GASK1B APLNR ARL4C HJURP THSD7A PMF1 GJC1 LOXL2 PDPN FSCN1 CRADD MAGED1 SERPINE2 DDX31 PRKX DHFR THY1 MMS22L H1-0 SSUH2 MCM10 CTTNBP2NL RNASEH2A CENPE C2CD4B ROCK2 NCOA7 PBK PPM1F DYNC2I2 COL13A1 C1QTNF2 DENND2C IL3RA SPTAN1 EPHB1 HSPA12B PTX3 TNIP1 ALPL TAGLN2 MRPS30 ZFYVE21 MYO6 RMI2 ORC6 ADA2 KIF26A FRMD6 LPCAT4 IL7 WWTR1 CKAP2 DDI2 ATXN7 AKAP12 AMD1 PITPNM1 NCAPD2 DCP1A GABARAPL1 HNRNPA2B1 KITLG MCM3 RPS6 ETS2 RFWD3 RFC3 UCP2 NNMT MISO1 PAPLN TACC3 ADAM12 FMNL3 PDIA3 DNAJC9 PPP2CB DUT CALR GLRX5 TXNIP TXNDC17 MXRA7 CBX3 FOXP1 EPHA4 RAC2 NR2F1 CCDC69 SIPA1L2 INHBB ATAD5 ENO1 ATP1B3 CLIC5 UBL5 CEP78 MAP4K3 EFEMP1 DOCK6 GNG12 CALM1 FAM43A MCM2 MYO10 MYL12B TBC1D1 CALHM5 LRRC32 TUBG1 COL5A2 MTCH2 ADGRG6 EPAS1 MTHFD2 LAYN RAPGEF1 MRPL17 CFI AGFG2 CCDC88A COL6A2 H2AX PLOD1 PCDH1 CDT1 CD74 SYNPO ACTR3 TSPAN13 CANT1 PHLDA1 NDRG1 NOTCH4 CSGALNACT1 GPM6A GPIHBP1 ATP5MC3 MYORG CDH24 SP110 SOS1 B3GNT7 MELK CSE1L GANAB TNC PPT2 TGFBR2 SSBP1 ZCRB1 TMEM100 HMGB2 NDUFA8 ACKR1 RBP7 C21orf91 LEPROTL1 PICALM DYRK1B GJA5 TP53I11 S100A4 CDKN3 GARRE1 AQP1 WDFY3 ROBO1 UBE2W ANGPT2 NOTCH1 PRXL2A SMAD1 PRKDC VMP1 ASS1 ARL4A MYRIP CYP1B1 COBLL1 DIPK2B TUBB PPP2R5A H2AZ1 MGST3 G0S2 ACTB PPP1R10 NECTIN2 SOX18 EGR1 FOXC1 MECOM GDF15 ZMAT3 PHLDA3 WFS1 ALDH5A1 HNRNPAB S100A13 SNRPD1 HLA-DRB5 TAX1BP1 DYNC1LI2 GJA4 HEY1 IFI44L COX8A ITM2B HAT1 GMPS COL6A1 RASA3 KIF18B CFH SELP CDK2 MRPL51 SLCO2B1 LCORL NCAPG2 COQ6 SBF2 DAPK1 TMEM217 OAF MMP9 SNX10 H1-3 SQLE KIAA1671 RTL10 MCFD2 OSBPL6 HSPA1A FOSL2 EPB41L3 ZEB2 SSRP1 BMP6 SNX9 CALD1 CCDC80 RGS3 DTL ELK3 RPA1 CD52 LRP6 SNX3 SLC14A1 NUP205 SOD2 CIP2A DKK2 PTAFR OSBPL3 DUSP23 CCNB2 CHRDL1 RNASE1 RPS27L CA5B MAFF STOM C1orf21 CADM3 ITGA5 CHEK1 RAC1 PTPRG ITGA9 PERP KIF20A UQCC1 CBX5 TRIB1 THBS1 SPTBN1 PAG1 RASGRF1 EZH2 HSPA5 ZC3H12A IFITM2 TMEM54 KIF18A TFDP1 SAMD4A AHR ARHGAP11A CEMIP2 MMP2 KCTD15 CAVIN2 GINS1 SULF1 CITED4 GEN1 CKAP5 LGALS3 BRCA2 ARL5B KDR GRN LXN DNAJA1 MID2 KLF2 GNAI2 IFITM1 CYFIP1 CDC42EP3 CD63 AIF1L UBE2C ARPC2 TENM3 IGFBP7 TGM2 TCF7L1 CFDP1 RUNDC3B HLA-DRB1 TMEM45A SLC2A3 RRAS SMARCAD1 BMP2K ORAI2 FAM174B HYAL2 CTNNB1 RRAGA DLC1 CSNK2A2 PLEKHA4 PLCB4 ZDHHC9 POGLUT1 ISG15 ACYP1 TSC22D1 PLS3 PDAP1 FLT1 PA2G4 ACE ERH IL1R1 ADD1 PINLYP EPHX4 ILF2 ATP8A1 MCC TAF1B HMGB3 ADAMTS9 GAS2L3 UNC5B SPAG5 PSMB2 MATN3 UBE2E3 RFLNB TUBA1A SRSF1 NPTXR MME ETS1 ITPRID2 BIRC3 LAP3 BUB3 DECR1 RAI2 BRIP1 GALNT15 ATAD2 TROAP HMMR CAV1 SCN3A SERPING1 CCDC68 TMEM184B PSMD14 GLRX HAPLN3 NDNF MSRB3 LPAR6 HES1 TPM4 COTL1 PECAM1 FBLN2 CDKL5 BMPR2 LPCAT2 DPYSL3 KLF4 DRC11 CTSS PIK3C2A MCF2L CYYR1 PTGES SLC7A7 EHD4 MXRA5 EHD2 LPP CS MDK LRRC4 CBX1 CTDSPL CAVIN1 HBEGF DCK RASSF9 CEBPG CENPU CNN3 CTNNA1 GNG11 EIF3C PTPRM RCSD1 SRGAP3 ATP13A3 ARHGAP4 MND1 TMEM273 ADAMTS6 STAU2 PSORS1C1 CLDN5 TPP2 CKS2 DOCK11 GRB10 GAK JUNB SFRP1 COXFA4 CLIC1 CCNL1 MGP TPI1 PGM5 CDH13 PSIP1 STAT5A TACR1 NDUFB11 MYADM ZWILCH CD36 CD276 MYH10 MDH1 PODXL INKA2 CCL21 CD109 CCL23 MIS18BP1 HLA-E ARHGAP20 PTTG1 GPRC5B ZFP36 COMT ARHGAP31 YBX3 CGNL1 CSRNP1 CPOX CLU TPBGL ATP5PB BUB1 IFITM3 CREB5 CHST15 PRXL2B CDC45 CCDC18 HLA-DMA STARD4 H3-3B NUP62 CAPG COPG1 PTP4A3 RACGAP1 C6orf141 LSM4 C17orf67 APCDD1 ARHGAP18 KIF22 PFN1 EFNB2 PPP2R2A ATP1A1 BST2 ELAPOR2 OLFML1 IL32 KANK2 TMEM176A MRAS NHERF2 LRRC15 BTG3 WWC2 ASRGL1 PPA1 PLPP1 CPSF3 DUSP1 TINAGL1 APBA2 SERPINE1 MRTFB ATP5PD PLAT PPIA THBD MIB1 PDIA4 ARF4 REEP1 GPX8 NASP CFAP44 PSMC3 C1orf54 STON2 TNS1 SAE1 MAGI1 RPL12 PTPN14 DOK5 CPPED1 TPGS2 TBC1D16 MYL9 P2RY6 SYT11 CSNK1A1 BCL6B KIF15 JPT1 SPARC ABCA1 VASH1 PRC1 PDGFB CYTH3 CTHRC1 PIM3 ATP2A3 RAD51AP1 RAB13 NRGN APLP2 XPNPEP1 CARF TIMM21 CCDC3 PMEPA1 IL33 POSTN OLFM1 FGF2 ARMCX3 SNRPC DAB2 ZDHHC20 LRRFIP1 LIMS1 NAPEPLD KLHL5 FOSB CD99 SH3BP4 MAD2L2 LAMC2 BACE2 TPD52L1 RPS14 ANTXR2 STXBP6 SORBS2 SVIL ALDH1A2 GRINA BMX MCUB CACYBP KLF3 CDC50A GOLM1 LDHB FAT4 DIAPH3 RBP5 ADAMTS1 RNF152 HIC1 HELLS PAICS USP8 CALM2 PXDC1 SERPINH1 TOPBP1 PTGDS REST ZDHHC14 HSPB8 TK1 ENG E2F1 NCAPG EOGT APOLD1 EIF1 MMP14 RNF144B IFI27 RHOB CISD2 NFKB2 SRRM2 RABGAP1 GSTO1 CCNA2 BCAP29 PHF11 TUBB6 CPD NCKAP1 FILIP1 SOX17 POLR3D PALD1 TMEM97 PPM1G SMARCA2 LYST PARP1 NDUFA6 ALDH1A1 ORAI1 MAPK14 CCND1 CCL2 HLX ITGB3BP PPP1R15A CPXM2 HSPB1 ALPK3 DNASE1L3 NRIP1 MCM5 APOL1 KCTD10 ST6GAL1 VWA1 MRPL33 SEMA4D ABCB1 TNFAIP2 RPL11 LDLR NPM1 MAF EMP3 GTSE1 CHAF1A NUSAP1 TMEM123 GMFG HSPD1 EPS15 NSF FANCI UNG RPA3 RHOJ ADAM10 SLC25A5 TSPAN5 NR4A2 MTURN ACKR3 ABCA4 NRCAM RAN TRIM16 KDELR2 RAB3C CYRIA AURKB ADAMTS7 CDKAL1 ATP6AP1 ANXA5 HECTD3 ITM2C PREX1 LTBP1 POGLUT3 NIBAN2 ARHGEF2 APP ZNF385D ACVRL1 IER5 BIRC2 SCN3B COL4A1 LRATD1 DNAJB1 RGL1 MANF HOXD9 UBLCP1 ECI2 PCDH12 HMGN1 TMX4 MAFB AFAP1L2 NUAK1 PTPRJ TIMP3 ROMO1 NAP1L4 TUBB4B IL6 CAPZA2 KIF23 NSD2 AZIN1 TIPE1 TM4SF1 ABL2 ODC1 DIAPH2 WDHD1 TMEM67 SELE MARCKS MCM8 WDR54 SMC2 PCDH17 TNFRSF10B ARL15 PKHD1L1 DNMT1 CMSS1 ARHGAP25 BMAL2 PLA1A TMEM178A RGCC IBTK RARG NECTIN3 SH3TC1 CLIC4 CSRP1 MCL1 EFNA5 ACOT7 NET1 PLEC TBC1D10B MCM6 PIK3C2B TUBB2A CHD3 RPS18 CD34 ANXA1 EEIG1 FRMD8 ARL6IP1 BRCA1 CDH11 OSMR PLVAP PDGFA UGCG P2RX7 ATP5MF FKBP5 SRP9 KHDRBS3 IFI6 SLC27A3 SCD KIF2C CARMIL1 COL4A5 CDCA2 HLA-DQA1 PUM2 SKA2 ID2 CENPF TIPE3 PRRC1 ELN CYTL1 SNCG CDC42EP1 RBBP7 HDGF SCNN1B JPT2 CLSTN3 EDN1 CKAP2L AKIP1 SELENOM ATXN7L3 LY75 SYNGR2 FBN1 SEMA6A NPC2 STX12 LIPG SPARCL1 MFSD6 SH3D19 PLEKHA1 PTP4A1 ZNF808 MCM7 RNF19A DUSP5 CRTAC1 HMGN2 EPB41L2 ST8SIA4 TRIM28 GRK4 KPNB1 LAPTM4A ANKRD65 PCLAF ADPRH PTGS2 RGS16 LY6E MLPH EMP2 VPS35L SV2B SORT1 FLNC TACC1 SLC5A3 RPL32 TCF4 DBF4 SYNE1 SGIP1 NDC80 PRDM1 PCNX1 LSM3 RAB31 LHX6 SMOX PALMD SIVA1 CDC6 SCARA3 GJA1 PDLIM5 TRIAP1 MAP4K4 PHLDB2 NUF2 CXXC5 CENPW SGO1 PLCG2 SGO2 CERS6 SLC24A1 NOS3 BTG2 GIMAP7 SMC3 ERC1 CASK CSF1 PARVB CELSR1 PLP2 USP1 GINS2 S100A11 TMEM106C AURKAIP1 KIF14 BUB1B CALU NFIX EIF4A2 IQGAP3 LEPR TM9SF2 NDUFB6 SH3PXD2A CBX6 CDH5 CLEC14A CXCL12 C1R MAPRE1 SMC1A BIRC5 SWAP70 AFAP1L1 SMC6 NES L1CAM FOXF1 UBE2N ROBO4 APLN PCSK5 CRISPLD1 JAG2 LYN PDGFD CNOT6L IER3 TFPI ATP5F1E ITGA8 ABI2 SLC4A7 PIK3R3 MCM4 TOP2A CDKN1C NPNT CENPK ECM1 MLH3 RARRES2 MORF4L2 BCAT1 RBBP8 PMP22 MAST4 MAPK3 HCLS1 ZFP36L1 CCT2 TNFAIP3 NDUFB2 MT2A MAP1LC3A CHCHD2 ZNF423 NCAPH ASF1B TGOLN2 GNAS MSN DGKE TOX2 VDAC1 TNFRSF10D COL17A1 XPO1 VEGFC TMPO RNF122 STING1 NUPR1 BLOC1S3 SLFN5 IGF2 SEMA3A DCTPP1 RPA2 SMYD2 NEU1 BGN FOS DUSP6 RPS25 NT5DC2 NUCKS1 HPCAL1 H4C3 JUP SMAD6 LDLRAD3 VSIR ARHGAP29 RPLP1 MYO1C CD82 RPL8 HOXA9 HYCC1 RBPMS IGFBP4 CD200 EXO1 SPRY1 RCAN2 LIMCH1 MAN1A1 TMEM98 MRC1 DMTN ERRFI1 SLC7A11 SLC50A1 SLC12A2 PRR5L CDKN1A CENPH SRSF3 TBC1D4 DOCK9 INSR TYMS PCDHB7 JCAD SLCO2A1 STAB2 AURKA ATF4 KNTC1 FADS3 SOX4 ATN1 TPM3 DSP IQGAP1 TSPAN2 NONO ALYREF CBFB SPCS3 EPS8 DDX3X SEC61G TIMP2 F11R ADAMTS4 AKAP13 SPEN OLFML2A TLE5 KCNN3 SLC43A2 CENPQ GPX1 CYB5R3 DEK SPC24 NOX4 PPP1R2 SPDL1 DSE COL21A1 CAVIN3 VWF MEGF6 IRF1 LIG1 ARRDC3 SEMA3G FILIP1L FMOD STMN1 OCIAD2 CKS1B SUB1 RPS6KA2 RAPGEF2 SHCBP1 ITGAV C11orf96 RAD21 TM4SF18 PXDN DST CD59 NIBAN1 EGR3 RPN2 JMJD1C MAP1B KIF5B UBE2T SOX7 CKAP4 CENPM XRCC6 EDNRB TBC1D22B HSPA8 PDLIM3 LGALS9 SNRPG GGH ACTN4 FBXO5 SERF2 FGR RRM1 HLA-DPA1 PLA2R1 GMNN BANF1 ENTPD1 GLO1 TNFRSF1B TIMM10 RBMX ZNF514 GADD45B KLF6 PTTG1IP SEPTIN10 SLC26A2 GFOD1 DBI KRT10 CPM S100A10 VSTM4 LTA4H CDC25B FAM107B MAPDA TNFRSF21 CD46 LIMS2 EXOC7 VCAM1 NDUFA1 CMKLR2 MSX1 LACC1 TMEM127 OIT3 CCDC102B CLDN15 CLCN6 FAM167B SMG7 SP100 B4GALT1 CTSL POLE2 ADM COMMD2 FHOD1 SGK1 BRD2 HS3ST1 MSMO1 PRDX6 ATP2B4 FKBP1A SERPINB9 TGFBR3 F8 DHCR24 CTSB RAVER2 MPDZ FNBP1 EHD3 SRP72 ITPKB GPR4 WEE1 SRP14 FRMD4B SPC25 CRYBG3 PPFIBP1 EMP1 RFTN1 HEG1 ANKH TTL AOC3 SPHK1 COL4A2 RPSA GLUL FABP4 CSRP2 GAS7 EIF2B3 STC2 PPIC RAD51B ELOVL5 PRSS23 ITSN2 UTRN RAD51 MYO1E IGFBP5 JAM3 NUDT4 RPS23 SAMD5 CD93 ZNF33A SPRY4 SOCS3 BHLHE40 HERC1 ZNF367 VASP CCDC34 RAMP2 PTPRE FAM111B RAI14 CIT NRN1 ACKR2 CMBL BCL3 SHE UQCRQ MEOX1 FAM162B COLGALT1 LMNB1 DYSF TXN LSM5 SLC6A6 ITGA1 GIMAP1 WWC3 FGFR1 ADGRG1 ACTG1 MPHOSPH6 CCN1 PKIG CDKN2C KIF4A SLC48A1 PALLD MBP GAPDH CEP55 FBLIM1 FAM107A XRCC5 NID1 SKA3 RAB11FIP1 DEPP1 HMOX2 LAPTM5 CREM FNDC4 AHNAK ECT2 MICAL2 FUT8 LRP5 SELL SDC3 LAMA5 F2RL3 PRR11 MAP7D1 TLE1 ELOVL7 FADS2 PGM2 S100A6 YPEL5 SRSF10 DENND5B ASPM ANXA2 CRIP2 MKNK2 POLD2 TCF19 CD99L2 CMKLR1 NPTN QPCT MRPL37 CEBPD EZR NDUFB1 XPO7 RGS2 MLEC SAT1 ARPC5 PPDPF TMT1A SCRN1 ZEB1 A2M CLDN11 CERK FLT4 ENOSF1 DDX3Y SYNM LRP2BP C8orf33 KIF20B IL2RG LTF NDRG4 MTCH1 CDCA5 RBX1 MTHFD1 CEACAM1 DTX3 CNOT9 NT5E PIEZO2 RBL1 APOD ANP32B MPP7 CLSPN YES1 RANBP1 ZWINT YTHDF3 UXS1 SESTD1 POMP MLXIP COX7A2 NDST1 HSPA1B SOX13 STX7 GNS GGTA1 PCNA INAFM2 IFI27L2 LAMP3 NME1 CSF2RB TEAD4 EFCAB14 CPNE2 PIP5K1C ARPC5L VAV3 MMRN1 METTL14 TBX3 NFKBIA CDCA3 CITED2 GJC2 LAMB1 TNFRSF11A ESCO2 MEDAG UACA H1-2 DKK3 CTSH PLLP EXOC3L2 RAB11B EDIL3 PEA15 MAP4 MID1 CPNE5 ZXDC C6orf89 SCAMP5 PPP3CA COLEC12 NAMPT NRM PLSCR4 SLC35B4 SKI GUK1 ADIPOR2 EIF4G2 CYB561 ABI3BP SGCD KCTD12 MAP3K20 YPEL2 SLC16A14 RHOU PRDX3 SLFN11 CSF3 ATP6V1C1 PRRT1 ANP32E IVNS1ABP PKN3 RHOC TPX2 MACROH2A1 TCEAL9 ART4 CENPX RALA DDX17 STK32B MEF2C GALNT1 PRCP CTSC PHTF1 LITAF KIF11 FAM111A PTPRB NAA38 GYPC RAMP3 SLC41A1 HLA-C LBH CSTB KIFC1 CDC14B ANP32A LYPD5 HSP90AA1 SYNJ2 MALT1 CDK1 PDCD4 NR2F2 CCN2 NRP2 DOCK5 ECE1 HP1BP3 TPST2 TSPAN7 RNF145 ADAMTSL2 PLPP3 CENPO MAP3K8 TBPL1 SFXN5 CD58 HSD3B7 ADGRF5 SMS FCN3 LIMA1 DNAAF2 MRPL28 HECW2 TPP1 LTBP4 HIF1A TTK NFKBIZ PSMA1 TCIM STC1 SMC4 LOX MTUS1 NUMB FGF12 DENND11 RAB11A FKBP9 RAPGEF5 FLRT2 ZYX KLHL4 HPSE HINT1 DAB2IP NEK2 TMEM47 TFF3 PHF19 TMEM204 ITM2A RNF144A SRSF2 ANGPTL2 IGSF3 PLXNA2 JAK1 PLCE1 KNL1 TIMELESS CAMK2D FN1 SNAI1 SEMA3D PAPSS1 MAD2L1 LPIN2 CFL1 MPV17L2 TRIP13 FANCD2 ENPP2 CCNF NCAPD3 PKM ANLN APOL4 SNCA ITGB1 GNB1 CDC42BPA MED24 ADSS2 MKI67 TSPAN15 ZNF431 KLF10 CNIH4 PARPBP RRM2 COL15A1 RCAN1 FLNB RASGRF2 SKP2 ALDH7A1 RPL10 NIPAL2 LAPTM4B VOPP1 MCAM FSTL1 EFNA1 NEBL PROCR FBLN5 MYC MGAT1 ZFP1 PLAUR BMP2 SLC45A3 FJX1 LAMA4 LRG1 ICAM1 LRRC8A YWHAH PLK2 PLAU HLA-DRA HDLBP SERTAD1 PARD6G RPL34 ID1 ADRB2 NCALD CDCA4 CRTC2 PPL GSN MASTL SRGN BTNL9 MEOX2 FEN1 LAMC1 ITIH5 MARCKSL1 MAGED2 VCAN JUN CDC20 RND1 XPR1 PRKG1 SH2B3 KLF9 RFC4 FAM124B BCOR TRAF3 YWHAQ RALGAPA1 THSD1 TTC9 KPNA2 CISD1 PTMA INSIG1 NMNAT2 NEDD9 EFCC1 TAPBP PAQR8 CCDC88C STIL COL12A1 LIFR ACTN1 CENPA FAM89A C12orf57 ATF3 OBSL1 GPR180 CCNB1 ATP2A2 IL7R CD81 H2AZ2 DLL4 FURIN TIMMDC1 DSN1 MATN2 POF1B ADAM19 OSTC IGFBP3 DTYMK BAX PTPN5 PLCB1
